Paper: PMC9062569
Gene lists read by software from the paper's tables and supplementary files (Rummagene). Names were converted to human gene symbols, whatever the organism studied; row order is not kept.

Column: CNS-28-922-s002.xlsx-100_transcripts-Gene_Symol
Caption: Table S1  Click here for additional data file
Genes (91): MOB2 PTPRN2 OXR1 LMTK1 JAKMIP3 SUPT6H TTR ULK3 MTIF3 SLC25A28 EHMT2 SIPA1L2 SDF4 PCSK7 CAMK1G SAP30 GALNT9 CACNB1 PUF60 PAX8 DTNA SDC3 HMOX1 KYAT1 PICK1 RPL22L1 GAPVD1 EPS15 SPIN1 ITM2C AGPAT1 UNC119 EGR1 AKT2 GDF1 IQSEC1 ALDOC GMPPA MSRB2 MAEA MFSD11 HSPA12A UBAC1 FMOD MFF TDP2 DENND5A ADK PEMT MGAT5 ADCY1 KIF1C ALG12 TDRKH TM9SF2 NCKIPSD ANXA6 SAFB2 RALGDS STX6 GABBR1 GALNT10 ARG2 YPEL4 MAP3K9 SMAP2 SNAP91 SH3GLB2 ZNF655 EWSR1 RASSF2 ARHGAP1 CNOT2 HTR7 RFC2 FLOT1 WASHC1 SYBU HSD17B12 BAG3 BACE1 ARHGAP44 HRAS POGZ SNX29 TM9SF4 KCNIP4 MYRF TAX1BP1 PFKFB3 CCDC92
